Gene lists read by software from the paper's tables and supplementary files (Rummagene). Names were converted to human gene symbols, whatever the organism studied; row order is not kept.

Genes (10): DPYD, TCF21, EGFR, PAFAH1B2, KDELR3, RALGPS1, GREB1, RPS6KA5, HNMT, GAD1
Column: 1471-2164-14-922-S4.xls-Sheet1-Unnamed_1; 1471-2164-14-922.nxml--Gene_name; 1471-2164-14-922-S1.xls-Sheet1-Unnamed_1
Caption: from TIPMaP matched with RT-PCR in 70% of the cases (i.e., 58 out of 8**4**)  Additional file 4Summary of RT-PCR and TIPMaP comparisons. The details include gene name, detection status from MGEx-TDB, detection status and hybridization summary from TIPMaP and agreement between TIPMaP and RT-PCR results  Click here for file

Paper: PMC3884118
